Gene lists read by software from the paper's tables and supplementary files (Rummagene). Names were converted to human gene symbols, whatever the organism studied; row order is not kept.

Genes (37): VPS35, PGBD2, CAVIN1, UBE3A, TUBA1A, SNRNP40, YLPM1, ARHGEF18, HNRNPDL, PPP1CA, A2M, ATE1, BPIFB1, NCOA5, SART3, DERA, PSPC1, SERBP1, CUL9, FAM161A, PPP4R1, USP39, TUBA3C, H4C4, CDC37, USP9X, SET, TSLIG3A, PPP1CB, GSN, PPP4C, CUL7, ALDH16A1, PPP1CC, MAP1S, H2AC25, TAF15
Column: mmc17.docx-0-Official_Symbol_a
Caption: Supplementary Table S6

Genes (12): PRPF31, SART1, MIDEAS, PRPF3, PRPF6, PRPF8, CD2BP2, SNRNP200, DNTTIP1, EFTUD2, DDX23, PRPF4
Column: mmc17.docx-1-Official_Symbol_a
Caption: Supplementary Table S6

Genes (32): MPHOSPH6, PCDHA4, SMN1, PSMD11, ATF3, STX5, LAMA4, CDC42, COX17, CCL18, GSTM4, MAD2L1BP, CDKN2C, SULT1E1, SAT1, EIF2S2, BTBD2, TP53BP1, BCR, CCT5, SERPINB9, PAFAH1B3, FXYD6, ERH, ANXA3, ARIH2, SNRPN, HSPB1, ARL3, ZNF24, WDR33, TK1
Column: mmc16.docx-0-Official_Symbol_a
Caption: Supplementary Table S5

Genes (12): THAP8, CCDC106, SETD7, MDM2, DVL2, RCHY1, TP53, FCAMR, ZCCHC10, RAB4A, S100A8, GPX2
Column: mmc16.docx-1-Official_Symbol_a
Caption: Supplementary Table S5

Genes (17): HLA-A, FBXW5, FRG1, CST3, CERS2, BRD3, ANKMY2, RPL9, CMTM2, SELENOS, RPL30, CD81, DAXX, CREG1, EIF1, ARLN, FAAP100
Column: mmc18.docx-0-Gene_Symbol_a
Caption: Supplementary Table S7

Genes (27): RPL23A, APOE, BFSP1, MT3, APRT, ARL3, HADHA, UBE2S, SHARPIN, MGST1, TBCB, RPL29, ANXA2, ALDOA, GAP43, RPL27A, PABPC1, TPM2, PDHA2, EEF1G, UFD1, CCDC89, RPL13, TMBIM6, TPT1, TMSB4X, MYLK
Column: mmc18.docx-0-Gene_Symbol_b
Caption: Supplementary Table S7

Genes (39): SFTPC, PSMC3, RPS3A, RPS11, PSMD8, TMEM223, TMEM109, RPL31, HOPX, APOE, RPS5, SELENOS, RPL30, TIGD1, UBIAD1, CCDC89, MIOX, PDZK1IP1, OTUB1, GOSR1, KNDC1, RBM34, TMBIM6, CD99, ALDOA, RPL26, HADHA, PUF60, RPL9, FXYD2, ARL3, CCL2, KRT18, MT3, RPL23A, ARL2, C1QTNF2, MBP, PEBP1
Column: mmc18.docx-1-Gene_Symbol_a
Caption: Supplementary Table S7

Genes (41): PDXK, C1QTNF2, PRDX1, SDSL, OTUB1, RPL30, SELENOS, RPL31, RPL10, TXNDC2, ARL3, KAT8, CCDC89, APOE, MIOX, FXYD2, HADHA, SFTPC, PSMC3, RPL9, HOPX, PRPF6, HMGN1, CD99, RPS5, YES1, TIGD1, RPS3A, ARHGAP42, KRT18, CCL2, AASDHPPT, AKR7A3, RPL11, GTF3C1, MT1G, EEF1G, RPS11, MT3, GOSR1, RPL23A
Column: mmc18.docx-1-Gene_Symbol_b
Caption: Supplementary Table S7

Genes (41): RPL11, CCL2, AKR7A3, SELENOS, RABAC1, FXYD2, KRT18, ANXA6, PRDX1, RPL14, TIGD1, HOPX, TMSB10, MT1G, PRM3, TXNDC2, ARHGAP42, SDSL, PCK1, SFTPC, RPL8, AARSD1, TMSB4X, AASDHPPT, CCDC89, HMGN1, APOE, HMGCL, GTF3C1, RPL31, OTUB1, IAH1, ARL3, RPS11, EEF1G, GOSR1, SNU13, YES1, INTS14, CST3, MT3
Column: mmc18.docx-1-Gene_Symbol_b_1
Caption: Supplementary Table S7

Genes (47): RPL11, PABPC1, ARHGAP42, CALM3, PTGES3L-AARSD1, HLA-C, TMSB10, SLC27A6, HMGCL, RPS11, OTUB1, TSPAN16, MT3, TMSB4X, TIGD1, NDRG2, AKR7A3, SNU13, AKR1C3, FXYD2, UFD1, CCDC89, CCL2, ANXA6, CSTA, IAH1, ZNF365, SELENOS, EEF1G, YES1, PRM2, RPL29, S100A9, AARSD1, DCXR, CST3, RPL14, RABAC1, PSMD10, RPL31, HOPX, ARL3, APOE, PRDX1, AASDHPPT, RPL35, REPIN1
Column: mmc18.docx-1-Fluorescence_intensity
Caption: Supplementary Table S7

Genes (46): RPL29, EIF1, GSTP1, S100A9, TREX1, WDR59, RPS11, RPL35, SELENOS, TSPAN16, UFD1, HOPX, S100A6, ZNF365, EEF1G, PIN1, PNPLA6, AKR1C3, MYLK, RPS3A, FXYD2, CST3, DCXR, AASDHPPT, ALKBH7, PGAM2, CALM3, H3-3B, PSMD10, YES1, OTUB1, REPIN1, HLA-C, SNU13, PABPC1, SLC27A6, DHFR, NDRG2, CCDC89, ANAPC13, PTGES3L-AARSD1, CSTA, APOE, TIGD1, RPL31, RPL23A
Column: mmc18.docx-1-Fluorescence_intensity_1
Caption: Supplementary Table S7

Genes (75): MBP, MYLK, PSAP, REPIN1, TMSB4X, ANAPC13, DHFR, PIN1, MVD, PGAM2, PNPLA6, ALDH1A1, ATP1A1, CALM3, EIF1, RPL23A, PCK1, FCGRT, YES1, PABPC1, RPS3A, NDRG2, ARL2, GSTP1, BFSP1, PSMD10, SPATA7, RPL9, WDR59, RPL30, APOE, ATXN2L, PSMB6, DHRS4, PFDN5, RPL7A, PRR13, HMGN1, RPS20, PTGES3L-AARSD1, PSMD3, RPL19, GTPBP6, ARL3, EEF1A1, RHPN1, COX8A, S100A6, PCBP1, TRIM28, RPS13, MT1G, SELENOS, PRM2, HMGCL, SMG6, CERS2, FXYD2, CD74, OTUB1, TIGD1, AKR1C3, RPS19, RPL31, MT1F, ANKMY2, UFD1, MORN3, B3GALT6, FKBP6, CCDC89, BRD3, TMEM109, VWF, KRT19
Column: mmc18.docx-1-Fluorescence_intensity_2
Caption: Supplementary Table S7

Genes (67): UBE2V2, BFSP1, RPL30, OBSL1, EIF1, CLU, TSSC4, PSMC3, PUF60, GTPBP6, CCDC89, EIF4A1, STMN1, YES1, CCS, RPL13, PFDN5, TMEM223, ATP6AP1, ATXN2L, CHKB, TMEM109, PCBP1, MT1G, YBX1, MGST1, LAD1, MT1F, RPS20, NPIPB5, DRC3, TPT1, TARBP2, MYLK, TMSB4X, EEF1G, FXYD2, RPL11, ARL3, RPS13, GSTO1, ATP5MC2, SLC25A3, PGAM2, HNRNPC, TRIM28, SNRPB2, ANKMY2, AARSD1, VWF, CSTA, CCZ1B, UFD1, PPM1G, HOPX, RPL23A, PRDX5, RPL31, TMBIM6, RPL35, COX6B1, PTGES3L-AARSD1, SELENOS, FASTKD4, SPATA7, SORD, APOE
Column: mmc18.docx-1-Fluorescence_intensity_3
Caption: Supplementary Table S7

Genes (66): TMSB4X, RPL35, UFD1, CCS, TMEM223, ATP5MC2, CHKB, HNRNPC, PSMC3, TARBP2, RPL11, SNRPB2, CCDC89, TSSC4, CCZ1B, CSTA, OBSL1, ANKMY2, FASTKD4, SORD, ALDOB, TMBIM6, EIF1, PRDX5, MGST1, NPIPB5, TREX1, PRM2, PIN1, RPS13, FXYD2, SLC25A3, CLU, EEFSEC, HOPX, PFDN5, PUF60, LAD1, MT1G, SELENOS, APOE, ATP6AP1, GTPBP6, PTGES3L-AARSD1, YES1, RPL30, SPATA7, ARL3, AARSD1, BFSP1, COX6B1, RPL31, YBX1, PGS1, RPS19, CIRBP, STMN1, RPL23A, PCBP1, MPC2, EEF1G, DRC3, GSTO1, UBE2V2, TPT1, CSDE1
Column: mmc18.docx-1-Recorded_in_BioGrid_Database
Caption: Supplementary Table S7

Genes (70): PGS1, TMEM223, GSTP1, UBIAD1, SLC27A6, PUF60, ARL3, TMSB4X, AKR7A3, PIN1, SPATA7, FASTKD4, RPS19, TREX1, HOPX, GTPBP6, EEFSEC, MGST1, PFDN5, SNRPB2, CCS, AARSD1, SLCO3A1, NME2, OBSL1, ATP5MC2, COX6B1, UFD1, PCBP1, CCZ1B, SLC25A3, EEF1G, PSMC3, RPL30, VDAC1, SELENOS, ATP6AP1, CCDC89, CSTA, TPT1, GSTO1, ALDOB, FXYD2, TMBIM6, RPL23A, RPL13, EIF1, YBX1, SH3RF2, C11orf58, SORD, PRDX5, CHKB, CIRBP, MPC2, YES1, TSSC4, PTGES3L-AARSD1, MT1G, PRM2, RBP1, RPS11, RPL35, RPL31, LAD1, GOSR1, TARBP2, CSDE1, RPL11, RPL26
Column: mmc18.docx-1-Recorded_in_BioGrid_Database_1
Caption: Supplementary Table S7

Genes (49): AKR7A3, APOE, SLC27A6, RPS19, PUF60, ANXA6, PGS1, MT1F, PABPC1, GSTP1, RBP1, CIRBP, SLCO3A1, SH3RF2, RPL13, RPL23A, BRD3, VAMP2, PTGES3L-AARSD1, YES1, FXYD2, C11orf58, ALDOA, RPL31, RPL9, SPATA7, GPX4, PDZK1IP1, VDAC1, ARL3, RPS11, TMBIM6, AASDHPPT, TMEM109, EXOSC5, MCM7, CCDC89, UBIAD1, ARHGAP42, HOPX, MIOX, YBX1, GOSR1, EEF1G, TPM2, RPL30, SELENOS, PFDN5, RPL26
Column: mmc18.docx-1-Recorded_in_BioGrid_Database_2
Caption: Supplementary Table S7

Genes (40): UBIAD1, MT3, RPL31, GOSR1, MAP2, OTUB1, RPS5, TPM2, MT1F, SH3RF2, PDZK1IP1, TMBIM6, FXYD2, RPS11, RBP1, RPS19, TMEM223, EXOSC5, RPL23A, ARHGAP42, CCDC89, ANXA6, TMEM109, SLC27A6, PUF60, APOE, C1QTNF2, ARL2, MIOX, AASDHPPT, PABPC1, PEBP1, ALDOA, RPL26, SFTPC, SELENOS, VAMP2, HOPX, YES1, RBM34
Column: mmc18.docx-1-FXYD2
Caption: Supplementary Table S7

Genes (7): SMARCA2, SAFB2, TSACC, SNX12, RPS11, RPS4Y1, RPS13
Column: mmc18.docx-2-Gene_Symbol_a
Caption: Supplementary Table S7

Genes (6): RPL31, ANKRD39, TPT1, CSTA, EIF1, PTGES3L-AARSD1
Column: mmc18.docx-2-Gene_Symbol_b
Caption: Supplementary Table S7

Genes (36): PSMC5, PRMT1, CCDC74B, CALD1, NSFL1C, ALPL, BBLN, ALDOB, AMZ2, PDZD8, AP2M1, ECHDC2, CORO7, PREB, ARL6IP4, AKAP1, COL1A2, CMTM2, GSN, HMGN1, FTL, NDUFS6, EGFL7, FAT2, KANK3, HMOX1, POLD2, PLAUR, MLF2, CFAP184, MBOAT7, PRPF3, NDUFS8, OTUB1, PGK1, OAZ1
Column: mmc12.docx-0-Gene_Symbol
Caption: Supplementary Table S1

Genes (42): RPS18, KLHDC9, METTL26, SIGMAR1, MPLKIP, IFI6, FBXW5, DTNBP1, NDN, RPS3, IFITM3, RPL18, ABCD4, HLA-DMB, SNRPN, ZDHHC12, TSC2, RPS20, IGLL1, GTF3C6, JUP, SAMD4A, TAGLN, CCT3, CRIP2, RPS5, CAMLG, MPC2, RRP1, CPSF4L, CD63, RUSC2, RPL29, NECAB2, TMSB4X, ZNF365, CRYAB, GZF1, TOMM7, CDK5, NCAPH2, CCDC159
Column: mmc12.docx-1-Gene_Symbol
Caption: Supplementary Table S1

Genes (18): SLIT3, RPL28, MSRA, RSRP1, RPL7A, NFKBIA, SPATS2, PPM1G, EIF4G2, ARRDC5, NEDD9, TCTN3, SCAMP3, SUPT7L, TPI1, YWHAZ, TXNDC2, PDZK1IP1
Column: mmc12.docx-2-Gene_Symbol
Caption: Supplementary Table S1

Paper: PMC9880813
